Paper: PMC5567647
Source: Rummagene, which extracts columns of genes from supplementary tables. Genes are given as human symbols even where the study used another organism, and not in the table's order.

Column: 12890_2017_Article_460.nxml--IMS-Peak
Caption: compounds. In these 11 peaks, we recorded intensities between 3.1 (P72 and P74) and 4**5**  Volatile organic compounds detectable in inhaled and exhaled gas, derived patient-to-inspired gas ratios and corresponding classification into unaffected volatiles (patient-to-inspired gas ratio 0.5–1.5), and expired volatiles (patient-to-inspired gas ratio > 1.5)P74P67P51P66P32P50P36P72P35P15P1
Genes (6): STXBP1, ANXA2, POLD3, DDX17, ARHGEF7, ZNF398
